Paper: PMC9357191 (part 8 of 28)
Source: Rummagene, which extracts columns of genes from supplementary tables. Genes are given as human symbols even where the study used another organism, and not in the table's order.

Column: cir-22-0040_supplementary_tables_s1-s7_suppst1-7.xlsx-Supplementary_Table_S3-Unnamed_52
Caption: Click here for additional data file
Genes (521): HLA-DPA1, MKRN1, UBE3D, MRPS14, HSD17B4, RNF141, SELL, CDK5RAP1, OR2H1, BAG1, MOSMO, SLC33A1, UVRAG, PAM, GRM3, COMMD7, C1orf56, STRN4, COTL1, AICDA, PIK3R1, ARV1, SAMSN1, ECHDC2, SPRED1, IGF2BP2, FLCN, USP46, RPUSD1, PPP1R1A, ID2, ATP5IF1, SERPINB9, DBI, NDRG1, CREBL2, AIFM1, FILIP1L, MRTFA, TPRG1, SARDH, MRPL41, FZD5, SELENOM, C12orf76, RPS21, APOLD1, XRCC1, APPL2, GNG12, SEMA6D, TM6SF2, RGS2, ANKFN1, IRF9, S100A6, MMGT1, PCP4, WFS1, TREML1, RRM2B, PRKCH, C6orf89, FMO5, SERPING1, UROS, SAMD11, DOC2B, CRYBB3, FBRS, CD1A, GLS2, SMAD1, GAL3ST1, CD8A, MFSD2A, SLFN12, PLCXD2, PABPC4, CDC42EP3, ADCY9, FCGR3B, EGF, ZNF654, SHISA3, ERAL1, JUP, FAM111A, GZMA, PHRF1, CENPI, SLC5A6, SNAP47, SNX30, PTPN6, BIRC5, H1-2, GALK1, RABGEF1, SAXO4, TRAT1, PHACTR2, PLK4, ORMDL3, SRF, RIGI, ALDH5A1, RCSD1, ALOXE3, HVCN1, MYBL1, GABRB1, SELENON, CSF1, SPARC, MAP4K1, NGDN, PACSIN1, CEBPG, UBL5, TAPT1, KLF9, STRN, PKIA, IDH2, IFIT1, ZEB2, PRPSAP2, KIF2C, C2orf69, TRIM42, ASB13, HBEGF, ANAPC15, TBL3, FLI1, RPS11, PITPNA, TRIM36, MBNL3, TUBGCP5, TEF, SIAH1, PLXNB2, SRL, MAPK8IP3, ACOT13, SLC11A2, SKAP2, RCVRN, PRIM2, PERP, KCNK9, C1orf50, SREK1IP1, WIPF2, ITM2A, SEMA3C, HMGB2, HFM1, SYPL1, DNAJB4, NME1, SGSH, GZMK, GSTM5, COPB2, TNIP3, PCYT2, SACK1F, KLF2, CYB5A, C2orf72, MYO1F, PI4K2B, EIF1, TOR3A, ZNF655, NTPCR, CYP2J2, ACTN1, BATF, SRP54, RMDN3, STC2, SCAMP5, RNF167, TFAM, SPSB3, RER1, ESS2, ARL5C, CDC6, BOC, UPP1, SCRG1, FBXO5, LGALS3, DXO, DDX19A, PDLIM7, ZNF202, RPL9, ARMCX1, NBPF19, ITSN1, FCER1A, LGMN, ETFB, TMEM128, CLCC1, GSK3B, OLFM2, HDLBP, PRNP, AMPD3, RAG1, GRAP, PM20D1, MTMR9, IFT43, GBE1, AUTS2, ZFYVE28, IARS1, TMEM260, COPRS, SOX4, SORL1, LYAR, FAM110A, C1orf53, ELOF1, ZNF529, HOPX, MARVELD1, CBX8, SIRT3, AHNAK, COG1, MREG, GPATCH4, CYP4F3, SCGB2A1, ARHGAP19, NPY2R, PCOLCE, AP3D1, PLA1A, BRD7, IL1RAP, BCL2L11, ITGA4, RXFP3, EIF2AK2, CD52, TBC1D4, TBC1D22A, RPL3, CCR9, IFT172, GTF3C1, UCK1, COL8A2, STMN1, BZW2, RHD, MINDY3, SERPINB1, KRTDAP, PIDD1, KRT19, COMMD4, GGA2, ENTREP3, ASTE1, NTSR1, ATP8A2, SNX8, PCSK7, DENND4A, TSN, EPB41L3, PTGER2, PKIB, PMM1, AARS1, KIF18B, RIPPLY3, UQCRH, ATP6AP2, CAMSAP2, ZC3H18, RAB5IF, PLPP1, METRNL, SEMA4A, HHIP, CSGALNACT1, CDS2, RUFY3, WARS1, HIP1R, TRIO, FAS, NDUFA12, LCK, CDKL1, STAT4, TMEM59L, SLC12A5, ST8SIA6, MEF2A, GALNT2, SDR42E1, GRK3, ANXA1, PARD6A, SLC5A7, SEC16B, TMC2, RERE, NXF1, KNL1, UTP14A, RAD51D, MZF1, ASPSCR1, STEAP4, NCAPH, CD47, LMCD1, SCAF8, PPP1R15B, RAD54B, CRTAP, CAPN10, VMA22, EIF3F, POLR2C, NEDD4L, MRFAP1L1, ZNF711, PI4K2A, ENTPD1, MBOAT1, SOBP, TIMP2, CYBB, YES1, GLIPR2, SUB1, PLEKHO1, ZBTB1, ZEB1, UNC119B, REXO1, DMRT2, PLAAT3, HNRNPD, SNN, CYP2S1, EXOSC10, ARL1, GSG1, AOAH, WNT3, RAB1B, BTG2, MYBPH, RNF168, HLA-DOB, MRAP, CCT8, RPL19, NDUFB3, LHB, NDUFA5, AIDA, SPIN1, SDCBP, PLCB2, PSAP, CCDC88A, ZDHHC21, CAPNS1, PLA2G4A, CD9, AGPS, THAP7, SGO2, UBA3, PPP1R7, USP6NL, MFSD6L, DENND2B, CCR2, TBCEL, HRH1, DTX3L, TRAM1, RNF146, HTRA1, TET1, CFD, SEH1L, ARL5A, PRKCB, ENG, TFIP11, PITHD1, RPS28, RFXANK, MT3, GRINA, PRPF38B, HOGA1, SNX21, NDUFB7, IL1R2, LAMP2, NDUFAF4, ATL3, NIBAN3, KCTD11, GLCCI1, NRCAM, PLOD3, CYP4V2, NBEA, BSPRY, FCRL3, VPS37A, XPOT, SH2B3, DIO2, FECH, EIF1B, EEF1AKMT1, C16orf54, PHF11, ARID4B, CST3, HTR7, TRIP13, MYO10, MYLK, HSPB1, SLC7A5, NDUFA7, PLEC, PALD1, ACTA2, KLRD1, RHOG, LDHA, PLEKHN1, TUSC3, RGS1, PGLYRP1, CTU2, POLA1, HIBCH, SLC52A3, TRAF3, HSD17B11, ASPM, P4HB, TNP2, ACOX1, UBL3, MX1, SCCPDH, KLRC1, NCF4, TLE4, DHRS3, SIPA1L1, MLLT11, SRGN, PPP3CA, NTNG2, HECTD1, TMEM107, NKIRAS2, STX1A, GABPB1, MYO5B, PMF1, IGFLR1, ZNRF1, BTG3, DAXX, TFDP1, WASHC1, CYP2E1, ST6GALNAC6, NAMPT, PTH2R, CNOT7, SLAMF7, CPNE1, IFIT3, DHX35, NECAB1, TGIF1, ZNF672, GGH, SRGAP2, EIF1AD, THAP6, EGFR, AGXT2, HIGD2A, STOM, SENP6, TCF4, PLIN2, MVB12B, PRXL2A, FRMD4B

Column: cir-22-0040_supplementary_tables_s1-s7_suppst1-7.xlsx-Supplementary_Table_S3-Unnamed_53
Caption: Click here for additional data file
Genes (510): RHOC, RAB10, PUM1, BCKDK, DPEP2, FANCL, ABCE1, FGF10, ALDH9A1, MMAA, DNAJC17, TK1, GTF3C5, AHNAK2, SCCPDH, GPRASP3, SAP30, ACE, UXS1, TCF7, RASSF4, SETD7, CTLA4, NAT14, FGL2, ACY1, SLFN5, TAF3, STOML2, USP1, AAMDC, QPCT, U2AF1, SLC30A3, SORL1, LILRB4, TLE3, TAFA3, PIM1, RPL18, GLA, WDR74, SPECC1, PRKCD, CNN3, CD55, DENND4A, CHCHD7, TRIM28, TENT4A, SLC30A1, SLC25A25, KLF4, KLF2, ALDOC, FBXO38, PCDH9, PRKAR1A, IAH1, DLG3, GADD45G, CYFIP1, MVD, PRRC1, UBXN8, PCLAF, HILPDA, CD5, EPHA6, HAGHL, ENC1, H1-5, CFLAR, NCBP1, TMEM164, DHCR7, VIPAS39, APBB1IP, EGLN3, MATN4, MPHOSPH9, TRIP13, BTN3A1, IKZF5, WASHC3, PRPF31, RSAD1, MRPS24, RYK, GDPD1, ECT2, CCL5, IFIT3, ANLN, ZW10, LEF1, CD274, RASSF3, METTL21A, ZNF518B, FOXO3, RNF144B, PDCD4, CRIM1, S100A10, SLC28A2, TMEM26, GADD45A, LAPTM5, PLPP3, AHCY, TTC16, TMEM263, TFEB, TRIM21, B4GALNT4, PDE3B, POLD2, IL17RA, TLR7, ANXA4, PIGL, EOMES, TUBB, TXNRD1, CIC, ZEB2, CCR5, NUGGC, ZC3H10, ERO1B, AP3M2, ZNF35, RIPOR2, CAPN15, PDE7A, RDH14, DNTT, CROCC, STAT4, SLC16A10, TLE4, CPB1, SLC25A12, TLK2, SOD2, SAFB2, MFAP2, CFAP95, GIT2, KRT76, BTBD7, ZNF608, RBL1, COL1A1, DENND5A, OAT, SMPDL3A, CYTL1, ELMO1, RFC5, TSPAN31, NUSAP1, ADRM1, SECTM1, PSMA1, FYN, EPDR1, NREP, LRP12, ZNF541, SIGLEC5, ALDOA, SORBS3, RORA, CENPP, ADPRM, DDIT4L, TBK1, CHRNA2, CHM, MIPEP, TIMP3, VKORC1L1, KDM5A, CCL17, HLA-DMA, ZNF395, SLC41A2, BOD1, EEF1A2, SLC38A9, RGS7, UNC93B1, HABP4, WDR62, RBM27, RGS4, NAV2, PIP4K2C, RPS4X, BRD3, XRCC6, MRPL33, KLK8, CPSF6, CENPH, PSAP, WIPF2, YY1, HLX, TSR2, ADORA3, DNMT3A, POLR2K, TTC5, NDFIP2, CBR1, CAMK2N1, FAM149B1, SLC71A1, GDF5, MTMR9, CXCL6, PKD1, S100A4, IDH2, TBC1D30, PREX1, NAGA, USP49, DNAJC6, BNIP3, C3, PARD6A, GRHL1, BTC, MARCKS, KCTD3, IQCC, TRIM42, OR13J1, FKBP2, TMEM88, PKIG, FAAP20, XKR8, NEIL3, PRCC, TIMCC, FCGR1A, GAL, ABCC5, PLAC8, EPHX2, GPR183, MCMBP, SF3B6, FOS, ANXA2, FDXR, ARAF, GPS1, AS3MT, IFIT2, SLC25A23, MCCC2, ALOX12B, CSNK2A1, RPL19, TTC3, LCP2, CD28, CKS1B, MRPL2, HSPA2, MYL10, DCPS, ARHGAP25, TUBG2, FASTKD3, ARHGEF15, ACVR1C, PRC1, TNF, PEX7, FGF3, HACD2, MRPL23, ITGAM, RANBP9, PSMA2, LPL, CKAP2L, GP1BB, DDX21, PLEKHH1, PFDN6, ZNF48, CMKLR1, DIAPH1, ZC3H12B, IRF4, CNRIP1, UVSSA, HEBP2, RFLNB, DEPDC1, WDR5, IER3, TSSK4, PLEKHA5, NLRC3, ARHGAP26, TMEM154, CXCR3, CCL2, TBX21, WNT10B, ZFP1, SYNRG, CMTM2, RMND5B, PRDM7, PLRG1, ELK3, SCG2, IFI35, TRIM35, FDFT1, PSMD14, MCM10, KRT83, GDF2, SGK1, MZT2B, AGRN, CCL18, CLIC4, MCM2, ATXN1, SELENOH, SOAT2, CHMP1B, SLCO4A1, MOV10, OSBPL3, SFRP2, TRAT1, ADARB1, AEBP2, PDCD2, ACOT9, SGPP2, TRIM2, RNASEK, SLC39A8, SLC66A2, MROH1, OGDH, METTL9, CNN2, SRGAP2, SPIB, FNTB, MRPS30, ATAD5, GPR180, CTSH, OSBPL7, CALM2, CR2, DCAKD, STX16, GRB7, EIF6, EIF2B1, CFAP54, FECH, MRPL20, KAT2A, CTSW, DUSP5, HID1, RPL17, TNFRSF9, ARHGAP17, PANK3, LDLRAP1, DBNDD1, SLC16A9, RBM44, MLPH, SSH2, SRM, SUSD5, TFDP2, FCHSD2, NARS2, HMCES, RBPJ, CCDC88A, RPS19, STK10, DYNLT3, SLC37A2, UBAP1, B3GNT8, SLCO3A1, CALHM4, CTNNA1, SLC25A53, COL26A1, SLC35F5, ARPC2, DTX2, GALNT2, RHBG, CSF3, DTD2, UNC119, HABP2, DNAJC13, RPL27A, TMEM231, TXNDC16, ABHD11, RBL2, SF3B1, FOSL2, ABHD6, PTCH1, R3HDM1, SH2B3, NT5E, HIF1A, MEPCE, PRDX1, IRF3, CREBBP, NFAT5, MDFIC, PPP1R16B, TRIB1, SBNO2, BACE1, OPTN, CD8B, KANSL3, BCL6, TGM2, TNFSF8, SLC16A3, UBR2, AGFG1, SLC6A14, SNTA1, YPEL3, TALDO1, COPS2, TEAD2, ATOX1, FAM171A1, CYRIA, DEPTOR, RAB8A, MED9, ATL1, SUB1, RALA, RPL7L1, PKNOX1, FABP5, SLC25A1, NDUFA1, IL2RB, SLC23A2, SKA2, ARSB, DECR1, SPDL1, HHEX, SDR42E1, KLHL22, LONP1, ATP8A1, TJP2, MRE11, SQSTM1, FBXW11, AMZ2, ALOX5, WARS1, MYL11, VPS25, ARAP3, SF3B2, CCRL2, NSUN2, XPC, PPOX, CACHD1, CUEDC2, DPM2, LETM2, STX17, MDH2, EHD1, TNS2, ATP1B3

Column: cir-22-0040_supplementary_tables_s1-s7_suppst1-7.xlsx-Supplementary_Table_S3-Unnamed_54
Caption: Click here for additional data file
Genes (501): CCHCR1, FBXO38, CUL4B, ADNP2, P2RY12, TANC2, TFDP1, PRIM2, PLBD1, SCRIB, MCOLN3, EBF3, CNTD1, SUV39H2, ZBTB26, TMEM150C, STK32B, PRMT8, MYO1F, MRPS25, FCER1G, DNAJC27, PSMA6, GEN1, EN1, PSMC5, DNAJC18, STK3, SURF4, INHA, PDCD1, CNKSR2, DZANK1, SELENOS, PNKD, ENC1, GAS2L3, RRBP1, UBE4B, POLR2D, DSTN, ADGRL1, ST3GAL6, POLR1E, COL18A1, DAO, GIMAP1, IFT122, POLK, DNM2, NUCB2, SNX29, KLHDC2, MYB, PRMT5, CH25H, LTBR, GGH, KYNU, CLEC10A, DUOX1, EZR, GMFG, SH2D4B, ATG16L1, NDUFS3, HTR1F, ADAM10, BASP1, SLC22A12, TXNDC5, UPF3B, RAP1GAP2, ARID3B, CHI3L1, SLC15A4, SLC44A2, MSH6, MAP1LC3A, TAPBP, MPPE1, ADRA2B, DBT, ANXA7, VPS36, SNX10, GNB4, SMARCD1, ANKRD46, FEN1, SAV1, GNG10, LRRC24, KLRC1, SLC22A23, HK2, FKBP2, BKGD, COA7, EGR3, RB1, ZC3H7A, ATP9B, PABPC3, ADGRA2, NFIL3, RPL11, TNFRSF13B, SLC24A4, TYW1, ACADM, DIAPH1, NDUFA6, PIGL, CEP63, TCF4, GRAP2, TAPT1, CYFIP1, MYO7A, ZFAND6, P2RX7, JPH4, EMD, RIGI, ERG28, MAPRE2, AK4, CD82, TREML2, ACSL1, TMEM147, TRUB2, ETV3, F10, PHPT1, SPRED2, ADCY9, ELOA, ARF6, BFAR, CR2, NUAK1, RGS2, ADGRL2, RPS19, KLRF1, SLC25A30, NADK, GPR146, RND3, CD247, PDE4D, TNFRSF9, ATF6, NGDN, CLIP1, TK1, HYCC1, GSR, NOS3, KLRG1, SIVA1, CDC14B, FLRT3, RBMS1, ARHGAP26, MREG, PABPC1, IL6R, SEMA3F, RHPN2, ENSA, RPRD2, LAMTOR5, TACC3, KCNJ8, ITGA4, CEP43, LRGUK, CELF4, PPIB, MDM2, ZNF784, NACC2, TMEM212, GLO1, IFIH1, EIF3G, SPACA1, KCNQ5, HS3ST3B1, ACP5, DDX54, TTC33, SLC6A12, ELAC1, SUV39H1, AXIN1, FHL2, MGST1, UPP1, BTNL9, CRYBG3, BLTP3A, GAN, ZFYVE1, KCTD14, TIRAP, HNRNPH3, LRRC59, SHISA4, SMIM3, GFPT1, NPY2R, STX17, HES1, SENP7, SAAL1, GIPC3, BCL2A1, HPGD, ESF1, GSE1, FOXM1, IQGAP2, CBLB, INPP5K, COX6A1, SLC39A14, ABCD3, FBP1, SLC25A31, THAP7, H2BC14, COX14, RACK1, KIF23, E2F1, CFAP20, RPS2, PKD2L2, UBE2I, GBP7, SUPT6H, TMEM123, TTC22, TRIM16, GABARAPL2, FXYD7, VPS26B, TYSND1, PARP16, CLN6, SBDS, ADAM9, AMDHD2, ADORA3, PHLDA3, BSPRY, STAT5B, NPAT, PACSIN1, CD226, TGM5, AIRE, IL6ST, ABCD2, PGRMC1, GSTT1, IQSEC1, RHNO1, ITM2B, TSPAN5, PRDM1, CD164, MORF4L2, LAMC1, BDP1, KTN1, SOCS3, DUSP10, COX19, CCDC47, PLAC8, EOMES, UCHL3, TMED10, CREB3L1, FAM3C, MLN, SASH3, ZWILCH, RB1CC1, TMEM63A, GJA4, OSER1, CD244, ARID2, PLA2G4C, DYRK3, TEX264, PAK5, RSAD2, DVL1, COMMD9, REXO2, TMEM176A, CEP44, C1R, RLIM, MUS81, ARHGEF38, TAF4B, FMN2, TIMM17B, HNRNPAB, GNL1, MEST, MINAR2, YJU2, SLC30A1, PI4K2A, CCDC122, CDC123, EGFL6, GPC1, HLA-G, POU5F2, ITGB8, ITPRID2, ACAT2, ATF6B, OGG1, GDAP2, PIK3R1, ZNF23, NDUFAF4, NKAPD1, ZNF397, MTUS2, IL9R, IL18R1, BMP6, SCAPER, SNX9, TNFRSF14, GTF2B, PFDN5, MBTD1, TRMT10A, SMTN, C1orf54, RPS14, SLC37A4, TRAF1, MGMT, TREH, SLC39A6, ANAPC16, CA2, GPR12, MFAP5, PRPF31, OBSL1, CLCN4, C2CD3, MFGE8, KRTAP4-3, GFM1, CENPA, TMLHE, VGLL4, PFKM, NDC80, MRPL44, GSTO1, NDC1, RNF144B, CEBPB, WDR77, SGMS2, PRR15, ADISSP, OTUD1, ZNF844, KLHDC1, CASK, TNFRSF1B, CRAMP1, ACOT9, NPTX1, CPSF3, CLGN, TMEM131L, HEY1, GIT1, LDHD, DENND4A, FAM171A2, SFMBT2, CENPK, ASH2L, TECPR2, ADGRG6, NEDD4L, GNA13, SF3B6, RDH11, LBR, PMFBP1, NEK4, TRIB2, GNAL, SMC3, FES, INTS13, LINGO3, PIGF, AHCYL1, CREBRF, ZNF318, GALNT7, CCDC34, ANGPT4, NEK2, TMED8, GATAD2A, BTC, MIF4GD, MMS19, RFLNB, TGIF2LX, TGFBI, MLH1, TAMALIN, MTERF4, CPD, ISY1, KIF11, PSG3, PTGER4, CFL1, EIF5, IFT52, MFSD6L, LCP2, TMEM43, EDAR, PTPN13, NTRK2, MRPL37, RNF125, MARCKS, HMGB3, DHPS, TMEM67, ARRB1, STAT4, YARS1, RUNDC3B, SLC22A17, MRPS11, MOG, PPP2R5E, POLE2, FDPS, RPL36A, SSR2, CDKN1B, ALG14, KCTD12, SUN1, IL3RA, GHDC, MXRA7, CDH8, DDX52, PIM2, MED14, LGALS3, MYADM, NEK1, IFIT1B, MRPS34, RIPK4, FGR, EFHC2, INTS6L, PIM1, CPEB1, SNX18, LRRC58, HEG1, HPF1, CRNKL1, RASSF3, SLC8B1, DNAJB2, RBP5, HIVEP3

Column: cir-22-0040_supplementary_tables_s1-s7_suppst1-7.xlsx-Supplementary_Table_S3-Unnamed_55
Caption: Click here for additional data file
Genes (508): USP46, TIMD4, SLC52A3, KDM5B, MME, IRAG2, LRRC61, NBEAL2, FXYD2, CARNS1, MDP1, RALGDS, LDAH, RACGAP1, WIPF2, SIRAL1, RPL19, ZNRF3, PSME2, PPIA, ZNF22, GBP2, DGKA, SYNRG, SOD2, PIGR, PPP1R15A, RAB10, MMGT1, PPIC, ORAI2, SORCS1, LHPP, LRRTM4, DKK1, MYRFL, CNN2, FRMD4B, ZC3H8, ATP13A3, FUZ, HUS1, ENOX2, CKAP5, FGD2, HOXA4, RPL37A, CEP95, TNFAIP2, PLP2, VWA8, REV1, FARP2, OSBPL5, GNS, CERS5, PIEZO1, WARS1, C11orf71, IL17RA, CARS1, JARID2, TM7SF3, SAFB, MMP14, THY1, FAAP20, WDR73, TTC31, SPOCK2, TRIP13, TUT4, TNFAIP3, SLC43A3, FBLN5, RCAN1, GAL3ST4, TUSC2, COX17, SUSD3, STAT2, CDS2, NR3C2, ADAR, TBC1D23, SHLD1, HSD11B1, FAM169A, CCNL2, REXO2, DYNLT2B, PRRX2, GPATCH2, ARMH1, USP38, PDAP1, ZMIZ1, WNT7A, SLC45A4, PPFIBP2, PTPRK, HOXA3, PTGDR, WDHD1, TMED1, ECRG4, MBD1, VCL, MARVELD2, DIABLO, CD47, OAS3, APOOL, DENND5A, GADD45B, PGAM1, RNF135, MRPS2, DIDO1, GJB6, RNFT1, IKZF2, ACOT11, CNTNAP3B, ATG4B, CCNF, RAB40B, MRPL27, TROAP, ADORA2A, PLCB1, PPP4R3A, ASXL3, CMPK2, MAB21L3, CEP170, PRPS2, IFI27, HAL, LYPLA2, TXNDC17, IL7R, STARD10, HRAS, REM1, INSR, CARD19, RGS16, GNAI2, KLRD1, METTL9, ISG20, STIMATE, NEMP1, SLAMF6, ZCRB1, LYST, MINDY1, PLBD1, EIF3D, DCAKD, CHST13, DPAGT1, TERF2IP, CARMIL1, GYG1, ZNF214, NCAPD2, NCALD, BBS9, HLA-DOA, GADD45A, ATP5MG, PLXDC1, TMED10, SLC44A1, KLF4, LAMTOR4, IFIH1, NR4A1, ERCC6L, DMXL2, RBMS1, SLC31A1, SF3B6, PLA2G2A, ARPP19, ANXA3, NUMB, LCP1, SFI1, PI4K2A, SYT8, SLC35G2, CRIM1, PIANP, GABARAPL1, SLC7A11, VAT1, RUNX1, WASHC5, P2RX5, RHBDF2, CD48, PSIP1, CA5B, PKN2, AXL, ZNF789, PER2, PFKP, SLCO3A1, LPIN1, STAG1, PARN, LRCH2, UPF3B, PASD1, ACSS1, AKT3, ZRSR2, SYNE4, SHISA5, C4BPA, SEMA4A, PPP3CB, CNDP2, SSBP1, EPC2, TAF11, ZNF518B, KCNJ10, C1QTNF9, NEDD4, OCEL1, FSD1L, GPR34, MYO1F, ARID3B, SIL1, CCDC25, LITAF, CLTB, CSE1L, RTRAF, AARS2, CST7, UNC119B, GOLM1, LDB1, TJP3, TNFRSF4, IGFBP4, NT5C, KLHL26, MBNL1, PMF1, H3C3, RTP3, AJUBA, PKN3, COL8A1, NETO2, ZAP70, TGFBI, TFIP11, TMEM37, TNFSF9, PPM1K, DNAAF9, ADGRG6, C12orf71, GCH1, CDC27, VIPR1, TNFRSF9, ABRACL, PLK4, CTNND2, LRRC8B, BNIP3, HEY2, TSC22D1, TIAL1, TFPI2, SNX24, DBP, BCL2L2, FAM120A, BPIFB3, RPL32, KLK10, UBL3, IL1A, GIPR, ACP5, SMIM20, IMP4, DMP1, TCF4, PRR9, HMG20A, AP5Z1, SPRTN, CENPA, MSH6, WWP2, TFAP4, COQ10B, RSAD2, DMBT1, TMEM200A, CATSPER1, CLIP4, SLC4A4, PLAC8, GCLC, GRHL2, SLC25A31, SFXN1, ADH5, BASP1, C2orf76, SWI5, NSMAF, GALR2, CCDC69, CTDSPL2, CAMK2N1, MYB, CRLF3, SLC35F6, FCRLA, CYB5B, TYMS, ATXN7, PHLDA1, CDCA3, DEPTOR, ETS1, IL21R, KIF1B, CYP4A11, ZFP36L2, MAFG, TOX, F2, STK38, PCMTD1, IVD, MTX2, SPSB1, CEP250, XKR8, C8G, KLRK1, DUSP12, DDRGK1, PUM1, SOX12, NDRG1, IGF1, P2RX4, GJC3, HGF, SNX16, POLR3A, NDNF, DNM1, ENPP2, ACOT7, PTGES, CLSPN, ADAMTS3, CCL4L2, EPHX1, CCT6A, GSPT1, RAP1GDS1, HOMER2, FBXL6, TMEM177, SLC7A2, TGFB3, GSTA5, ZBTB7A, UQCC3, RALA, LSM2, CTBS, ATP5PD, CKAP2, SLC19A2, DYNLL2, CCNI, NLE1, EPS8L1, CSNK2A1, RIN3, ZC4H2, MAD2L1, PIP4K2A, INSL5, EEPD1, AKIRIN1, LYPD6B, SOCS6, TOMM20L, WIPI1, ARMC10, PNN, TAF6, KLF7, ATP6V1E1, TMEM184C, CYRIA, ST3GAL5, PDK4, SMAP1, AFG2B, ACTG1, RABEP2, IL31RA, MAGED1, LMAN1, HIF1A, ALAD, WNT11, LDHB, ATP9A, PLCXD2, PHLDA2, BTG1, RELL1, HNRNPLL, RPL7L1, RERE, SUPT20H, ECHDC1, GJB2, C18orf21, CNP, STXBP1, CREB5, NEK3, EFR3A, CUEDC2, SATB1, JAKMIP1, RNF213, PPP1R7, P2RY12, SLC44A2, TOX2, UCHL1, PLXNC1, ZFAND2B, CSNK2B, CRELD1, SLC66A2, SLC24A3, ELK1, TMEM223, BANP, HSD17B10, LONRF3, TBC1D9, RASGRP1, ATOSB, SLC46A2, KBTBD2, PMP22, SRSF7, BACH1, DOCK10, DENND1C, SPC24, EVL, BRCA1, TCF12, DIAPH1, CSF3R, AGPAT5, MTMR14, TRAPPC6B, TNNI2, CCDC32, PPP5C, TRMT2B, ACAP2, MAZ, APEH, EIF4H, IFT57, EOMES, PRR11, EPC1, CYTH3, DPP3, NUMA1, LZIC, MXD1, VMA22, PNRC1, BBOF1, PRICKLE3, RFLNB, CCDC175

Column: cir-22-0040_supplementary_tables_s1-s7_suppst1-7.xlsx-Supplementary_Table_S3-Unnamed_56
Caption: Click here for additional data file
Genes (507): ANP32A, RAP1GAP2, CD52, CEP68, CHST2, SELENOK, DSN1, GKAP1, PAPSS2, RNASE4, TARP, SPINT2, CCNL2, PHF21A, HNRNPH1, EIF2B3, FBXL12, LRPAP1, TREX1, RASAL1, ATF7IP, TMEM50A, APLP2, CASP3, HSPBP1, FBXL17, GGA2, JUN, GALR2, ITGA4, DNAJC1, CWF19L2, H3C7, AGRN, CES3, SANBR, ACVR2A, RPL6, GRINA, HS6ST1, PAK3, PLEKHA2, FYN, PCNA, CAMK2G, NFIA, CDKL1, PSAT1, MSH2, BCL2L2, OBSL1, IRF1, OSM, CLCN4, LDAF1, CNPY3, AKIRIN2, HOXB3, ADAM19, SOD2, FYRD1, THRAP3, NOTCH1, LRPPRC, DMBX1, CMPK2, GABRR2, OAS2, SESN1, C4BPA, EYA1, CPNE2, MRPL40, TEK, KIAA0319L, TMED10, SLC25A45, ABHD8, RIPK4, ELN, ITGAV, LFNG, STAT5B, CD40LG, ABCE1, IDS, METAP2, SERPIND1, SH3BP5, SELL, ELMO3, ZNF132, CXCL1, ATP11A, PHOX2B, TAF2, HIP1, CBX5, ACAT1, IQGAP1, CINP, MAP4K4, PTK2, PRIM2, GTPBP2, SOCS2, ZMIZ2, S100A11, ELOVL6, DYNLT2, INPP5D, MCEE, APH1B, CENPE, RIN1, ILDR1, RWDD4, AKAP7, GNB5, OSGIN2, TPR, IL2RB, SNN, SPINK7, OR10H1, CALM2, MYORG, FTO, CEBPD, SYNE1, SIRT7, TNNI1, PPARA, NDUFS7, SLF1, ADRB2, TPD52, NCAPH, FAM234B, ATP6AP2, TNFRSF10B, STK17B, ANKLE2, GANAB, PTGES2, BMAL2, PIM1, HNRNPAB, LY6D, FBN2, PON2, METTL15, ATAD5, BNIP3, NMU, SPTLC2, CST7, GABARAPL1, APRT, SUSD2, RGS16, HERC6, BIRC3, HASPIN, VAMP5, OR51B2, P4HA1, GARRE1, GATD3, CNR1, REV3L, ERRFI1, KIF14, ELOVL4, SUMF1, FGL2, SPCS3, NDRG2, CTSC, DPP3, PSMD12, TRIM28, CNKSR2, CUBN, AMZ2, KLF12, INF2, DLX5, RASSF9, PGC, CLDN14, RCVRN, ZMAT5, MYL7, BOD1, LYSMD3, ITM2C, INSL6, CSNK1G2, SP140L, GSR, RASSF8, FOXJ2, TSR1, HMGB2, C1GALT1, IRF2BPL, GAS1, ADARB1, RO60, IL18BP, MRPL41, GALM, ASB2, CORO1C, CELSR1, ATP6V1A, SLC22A5, RNF167, MTCL3, MED18, FABP5, CHST12, NMI, DNTT, GTF2H4, EIF2AK2, ATAD2B, CAMKV, PDK1, TUBB, MAPKBP1, KCNN4, CCDC28B, SRSF9, LMAN2, S1PR1, FBXO9, CD40, EPS8, URB2, LENG8, ARL4D, RELB, RRM2B, CYB5R3, HRH2, CLIC4, SLC6A8, PIP, GUCY1B1, RBM41, SH2B2, SATB1, MRPS25, SLC6A2, SGMS1, TUBB6, CWH43, FAM117B, TPMT, CHST11, RAD18, F2R, ADA, TNFSF13B, HOOK1, SRSF5, GNL2, PPP1CC, LMNB2, MRS2, CTSA, MCM6, NDC80, RPL38, RASGRP1, BEX3, MAD2L2, SFT2D2, YES1, ANAPC16, SULT4A1, XPC, ARGLU1, NEU3, DNAJC15, RAB14, ABCB1, MPHOSPH9, EMC9, MAGED1, WBP1, MRAP, WDR81, CDC5L, SOX14, HMGN3, SNAPIN, ACOX1, DNAH8, FBXO45, POLR1A, FLVCR1, UCHL5, MTRES1, COX17, ZRSR2, ZFYVE28, DCBLD2, VNN2, TOGARAM1, PRKCD, EIF3A, SLC6A19, LY6K, CHKB, TSHZ1, HELZ2, LIX1L, IFI6, P2RY6, VAMP7, PTPRF, ABCG5, SLC3A1, IDNK, GLRX, ZNF566, DOK2, KRTCAP2, FOXC1, ENSA, PCCB, CASP4, MFAP1, PPP1R21, RBM7, KLRG1, DUSP16, EXOC4, PDE4D, UCHL1, GRAP, SRPK2, ITPK1, SCUBE3, TEX29, LCOR, NTM, TRAF5, HNRNPU, TRIM22, MCM4, AVEN, TOB1, RFC5, RHOBTB2, ENC1, BCL6, ITPA, ELL2, PRIM1, N4BP1, SIAH1, DUSP6, DNAJC13, ANO1, OXCT1, NSRP1, TNFRSF1B, SREBF1, MAP2K1, PTGIS, DOHH, UBE2Q2, RENBP, AKR1A1, DYNLRB1, NAA16, CUX1, ENTPD5, IPO13, OTUD1, CACNA1C, COA3, NEUROD6, SUN2, NUP214, ESRP2, RTN4RL1, ASAH1, CFP, TNFRSF13B, ATF3, ACOT7, TRAF2, RIPK2, FAM178B, YPEL2, AQP9, ZC3H12D, CNTLN, RPL13A, ANGPTL2, ZC3HC1, RARA, MMP19, JARID2, CD83, POLR3E, VRK3, LRG1, NAMPT, DMAC1, DSE, CA5A, GPAM, SUGCT, FAIM, NAA50, ATOX1, ATP5F1B, N4BP2L1, RAD50, ITSN1, MAST4, BICDL1, ATP2C2, SLC38A1, TOMM34, UBA5, BIRC5, BEAN1, SNORC, MGAT1, PIP4P2, FAM3C, TULP2, PIF1, DUSP12, CENPK, ID1, SLC46A3, TFAM, NDUFV1, CIB2, GALNT18, GIMAP6, RPL5, DZIP3, BANF1, KCND2, CTSD, SPRY1, CTNNBL1, PCGF1, PRDX2, TPRA1, COMMD3, WDR3, DNAJB4, LEF1, TKT, BRWD3, H1-7, PKIB, BLVRA, RACGAP1, GFUS, BLZF1, SYCE1L, SLC38A6, MMP9, DOCK5, SND1, MLLT3, VEGFA, CXCR5, E2F8, FIRRM, CELA1, DENR, SKA1, RNF145, LAP3, DSCC1, RPS8, SMC6, HPCAL1, BCL2A1, TCFL5, TEP1, DDX6, PLK4, BMF, HAT1, DERL1, ADRM1, SPATA3, CNOT9, SRSF1, CHRNA7, BCCIP, BSCL2, LMNA, NUDT9

Column: cir-22-0040_supplementary_tables_s1-s7_suppst1-7.xlsx-Supplementary_Table_S3-Unnamed_57
Caption: Click here for additional data file
Genes (505): PSMD5, ATG16L1, CXXC5, C20orf204, SLC28A2, TIMP2, ACER3, RABEPK, GZMA, HDAC1, SSBP4, NUDT9, ATP1B1, TRIB2, PDK1, KCNK16, RORA, RPL38, PTPN3, LIPC, PCNX3, SRI, RAP2B, HSPA1B, STARD8, MITF, SMG8, KPNA4, CRYGS, WNT5A, ITGB3BP, SOCS2, PRDX4, GEM, KIF23, UNC119B, ACP5, DUSP11, GSTM3, SUOX, TAGLN, TNFAIP8, SLFN12, ARHGAP5, STAT2, MAP1S, TSHZ1, KHDRBS1, RACGAP1, PDXK, CTTN, BTNL9, ANKZF1, RGCC, KIAA1143, IDH3B, PIP4K2A, BMP2K, TACR1, ISG20, SIDT1, RIGI, ERBIN, IKZF4, ST7, JUN, ANKRD6, PRKCD, GLG1, PSPH, METTL22, FBXL3, AKIRIN1, DNAJB4, MYO5A, MOSMO, POLM, LRRC61, AUTS2, PNRC1, NT5C1B, ZNF606, GLRX2, NEK7, SLC2A3, DNAJC19, CIT, TPGS1, KCTD10, DEGS1, EEF1B2, KLC4, EDEM2, GCLM, ZNF282, YPEL1, NDST1, PPP2R5A, TMEM108, HMGB2, C3, CENPM, TPST1, CYB5A, ZNF219, IFI27L1, RAB4B, SEMA4B, RAMP1, PWP1, MASP1, MYO1D, CLIP2, HNF1B, MCM6, PRPSAP1, SDS, ID2, RWDD2A, TIMM13, DTL, PLD3, LIMD1, PXYLP1, OR8A1, ALCAM, CD5, CD22, FUT2, HRAS, LRP6, KANSL3, TRIM25, LEF1, EVI2A, CA11, DALRD3, RALGPS2, RBM5, PFDN6, ZFX, SPART, CLDN19, GIP, BCAS4, NFAT5, C12orf57, SFXN3, VWF, CCDC170, IL4R, CCDC69, PCDHB2, PRR11, MRPS6, GSTM4, PCSK6, PELO, HNRNPH1, POR, OLR1, HLA-DRA, PCDH9, FAS, SRSF6, RNF185, RFNG, ADAM12, STK10, CAPS2, THEMIS2, CA2, PAGR1, SKA2, DOCK2, ITGB1BP1, TRABD2A, PTEN, CDS2, SVIL, NCOR2, ASPM, ZNF789, MRFAP1, TTC3, ARCN1, CASKIN2, SCNN1G, PARL, SIGMAR1, CCT2, STEAP2, PTGER2, PCTP, MCM7, CDC34, DOK2, EGR2, HSD17B11, B3GNT3, SLC16A4, CD6, MTURN, HSPB2, SMPD1, ADAM17, CD8B, ACTG1, VAMP5, IER2, SNX9, NTN5, CNN3, TXK, PACSIN1, PGGHG, TMEM59, NAB2, PAQR7, ARFGEF2, YAP1, FXR1, CLCN3, CCNP, SERPINB9, ARMCX6, SLC35D1, BBX, TTC8, SOCS1, CTSW, MARK3, ZCRB1, NME1, UCHL1, CD14, RAPGEFL1, ACSS2, ARF6, GCG, PRKDC, TGM3, BCDIN3D, NUDT16L1, DKK2, ZCCHC2, STX6, C17orf75, DOCK7, FDFT1, NDRG1, CDCP2, PPP1CC, SKAP2, TBC1D21, CLIP1, CD44, ADD2, SEL1L, CASP2, XRCC6, FSCN1, ZNF706, S100A10, LANCL2, SAMSN1, SGSM3, TIMELESS, TLR5, TUBB4B, UTP14A, RAB11FIP2, ST3GAL6, ADCY6, NAT8, HMGB1, CXCL11, PRELP, KDM4D, KRT72, GPR183, VPS45, ASCC2, SKP2, SHLD2, NUP43, TNFSF11, TNFSF14, CLDN1, ANKRD11, SHCBP1L, MCM5, MAPK7, TBC1D1, HLA-DPB1, EIF3C, ADAM33, SDHA, CASP3, DOP1B, SBDS, NMT2, SMC4, MOV10, HMBS, SMPD2, TBX20, SMC1B, NOSIP, PPP1R3F, BPNT2, DIRAS1, SRL, PSMB9, ABCC4, COL26A1, DGKG, TCP1, HIPK2, ANK2, TSPAN18, TP53INP2, ELF3, ELOVL7, CTSH, CERK, SLC7A7, DISP1, INPP5F, NAA16, CMPK1, METTL9, ARFIP2, SYK, NDUFAB1, DDC, RPS7, TALDO1, SOCS6, DHX58, METRNL, MRPS24, TMED4, YBX3, ABHD14A, FFAR2, LIMD2, MYH9, RNF141, PPIL2, CRIP1, PIN4, AGTRAP, HGD, SFI1, CHSY1, ARHGAP45, RPL27A, UQCC1, DLL4, GZMB, NR2C1, TMEM178A, ADH5, TEDC1, RNASEH1, HP, TAPBP, MBD2, FCN1, MAML2, ZNF287, TMA16, ATP9A, PTPRE, NR4A3, BEND5, MSH6, NFE2L1, FBXO3, AFP, TGFBR3, IFIT1B, TSPAN32, H2BC14, SWSAP1, TNFRSF10D, TMEM179, TSLIG3A, SNX8, PCDHA11, GPN1, VRK2, GNPNAT1, CCND2, IL7R, SIT1, KRTCAP3, KLRB1, PNPO, HDHD2, CHTF18, ZNF91, DEPDC1, RHAG, MTPN, TAMM41, ZNF776, MYO1F, RASAL3, FAM234B, FAM78A, BUB1, TIPRL, PHF12, HBS1L, GNG5, MED7, TUBA1C, TREM1, MRPL19, MCTP1, PROS1, G0S2, GALR2, IRS2, C19orf38, AP1G2, NR3C2, CBX2, ARL4C, ZFYVE16, LRP12, MGAT5, PAPOLG, DAPK2, USP2, DYNLL2, FRMD4A, RPL6, DTX1, MRNIP, NBEAL2, RBM6, NUF2, SGPP2, RSL24D1, CD28, FSD1, SRGAP2, HSD11B2, ACTL10, GLCE, DAB2IP, EPCAM, ADD3, SIVA1, LRRC59, WASHC4, SNX12, HIF1A, GPM6B, PLP2, SGSH, TBC1D15, BTBD3, IDUA, KANSL1L, CCR1, BMP6, ATP6V1C1, UTP14C, ICE1, CACFD1, STT3A, REL, IKBIP, COMMD6, NANP, SMIM8, CYB5R3, ELOVL1, SCEL, INSC, ABL2, FLT3, CXCL9, MAN1B1, CTDP1, RELCH, ZNF365, TPRG1L, ACSF2, FCER1G, TMEM176B, CHMP3, LGALS3, TTC39C, CCRL2, KCTD3, PBX2, COXFA4, AZI2, ABCD1, POLR2D

Column: cir-22-0040_supplementary_tables_s1-s7_suppst1-7.xlsx-Supplementary_Table_S3-Unnamed_58
Caption: Click here for additional data file
Genes (507): ZFHX3, DNAJB9, CD99, TNFAIP3, IFRD2, DDIT4, AAMDC, TTC5, MFGE8, GTF3C2, CPD, IL31RA, BABAM1, IFI27L2, COL4A1, RPUSD2, OR7A5, TP53I13, B3GALT1, KATNIP, DVL1, ACAA2, BLTP2, SAR1B, ODR4, CHLSN, IKZF3, POGLUT2, DMRTB1, TOMM70, DNAH8, TNFSF11, PEX2, EIF3G, LDLRAD4, IFFO2, TIFA, MGAT5, ARL2, TUBAL3, USP24, IFT25, TSPOAP1, GPRASP3, FAM110B, CYP3A43, INTS8, SEPHS2, HADHB, MYBL2, CDC6, DCAF8, MS4A6A, KCNH1, MYOCD, FAM89B, GPA33, LRTM1, OLA1, IQGAP1, POFUT1, ZNF688, NIPSNAP1, BRF1, PRAM1, PRSS16, MPHOSPH10, SPAG11B, LRRC18, KRTAP19-7, NSMCE1, FANCB, B3GALNT1, UBR2, VGLL4, IARS1, IFNG, PBK, SPDYE5, ACADVL, FBXW7, IL24, ZFP28, ARFGEF1, EIF4EBP1, CFAP53, NSMAF, TAS2R14, RACGAP1, HLA-DMA, GPR25, UGT8, FBXL20, PLEKHA3, KHDRBS3, TLE1, RSL1D1, NOD1, EML2, APOF, RBM18, IRGM, CYTIP, BSDC1, TAF1A, CASD1, VSIG10, RBMS2, TBC1D24, ODC1, ABTB3, TLR1, CCDC22, NXN, BHLHE22, POLR3C, PSMD14, TMEM165, HSDL2, IL2RA, NPAT, RCVRN, HPS4, CLDND1, IKBKE, NDUFAF2, JTB, ZNF251, SERPINB2, ALG13, ENO2, MKI67, LGMN, RUSC2, FBXO33, MCTP1, DDC, ETS1, FCF1, TSPAN9, ZSCAN23, AK3, SMOX, FCGRT, RPAIN, NT5C2, GPR176, PITPNC1, ATP5MC2, PSAT1, RPAP3, LMNA, ITPKA, GRN, GALNT1, JAG2, TRMT13, SIL1, PDE1B, CD27, CD86, CHST12, IL6R, CEP104, KRTCAP2, CCR2, SDK2, STAT1, TRIM24, CLK4, PLAC8L1, ARC, PRTN3, HLA-DQA1, CISH, PTK7, CASP4, CTSB, FLNB, GABPB1, EPS8L3, RFLNB, C12orf57, KHDC3L, CD247, IGDCC3, GPR20, VSTM2A, GIMAP5, EIF2AK2, PSIP1, ATL1, RRN3, DPY19L1, CHST11, UBC, MLLT3, PRR5, IL18R1, LUC7L3, CD226, PTTG1, SCARB2, MRPL27, KCNA3, GTF2B, BAG3, RFC4, SDHC, WDFY1, SPINT1, ELOVL2, NMNAT1, FNBP1, NADSYN1, MSRA, ARSB, PTTG1IP, RAB7A, C5orf15, GLCCI1, SPRED2, SLC26A6, SPATA3, ATP9B, MAP3K12, LITAF, PIM1, ADAP2, SLX9, ETFB, SELL, PROCR, TRIO, RFPL3, DNTT, PUF60, SLC41A1, NAMPT, BAG1, TXNDC9, PEX11A, ALCAM, ZNF280B, PLAUR, GPR21, SLC30A6, FAM117A, GPD2, MNDA, SIAH1, BICDL1, SMPDL3B, WDR74, TRIM5, LEF1, CLEC4G, SUGP1, SLC25A4, REL, RSAD2, PILRB, CD180, SH2B3, METTL25, TTL, ADRB2, LILRB4, PSMB5, FCGR1A, TUBA1A, TIMM8A, MCOLN2, GPX1, KHDC4, MYO18A, ACTN4, BATF, RBBP7, ABRACL, WAPL, ARHGAP4, ST6GAL1, MMP8, KRT77, SNX29, RAPGEF6, GNPDA1, HELLS, TAP1, SAAL1, CLEC11A, MAPK8IP3, SPTAN1, TSBP1, HDAC2, SLC29A4, NPEPPS, AP2A2, SMCHD1, ZIK1, TRIOBP, GRM3, SIVA1, PTPN4, AXDND1, FASTKD1, DAZAP1, USP18, FCHO2, IQCF3, TCF7, PDCD7, CX3CL1, NEMP1, NARF, RPL37, DHFR, MRPL24, MEOX1, MAT2B, GIMAP7, NOTCH3, ECE1, UBE2E3, RCC2, HDAC6, WDR26, ACAA1, CISD2, BLOC1S6, UBE2D1, CCND3, C16orf82, CD9, RCAN3, PUS1, METRN, PAGR1, MX1, ASNS, P2RY13, SMIM14, SLC7A8, PGLYRP1, CCM2, RIGI, CD40, HSD17B11, NDUFA11, VNN2, COQ10B, PPP1R18, P2RY14, GLIPR2, ZFAND5, RACK1, PPIA, ACVR1, SIRT1, ARHGAP27, ST8SIA4, PEA15, DLGAP4, GGTA1, RPGRIP1, PIGW, ANLN, FRRS1, TESK1, ASCC1, CAPNS1, YRDC, RNF25, THADA, GLI4, BCAS1, TRIB2, ATP2B4, C21orf91, ADRB1, CEBPZ, ADH1C, PTPRA, C1orf122, KIF11, TLE4, IGF2BP2, NR3C1, C8orf33, POU4F2, TRAF3, VAMP5, CAMK2N1, LRCH1, C1orf21, ZNF395, DENND6B, RAB34, EIF4EBP2, PRUNE1, TOP2A, ANKRD63, ADAMDEC1, ERBIN, S100A11, VHL, TOR2A, MRPL35, FBN2, RAP1GDS1, RPL12, SIK1, CD200, NAT10, FMO4, TIMD4, MGST3, PKP4, KIF5B, PXN, EIF4H, ARHGEF25, TRMT10C, SSX2IP, ZNFX1, IDH2, B3GALT4, UQCRQ, FOXK1, TAGLN2, MNS1, PPP2R2B, HASPIN, PARP8, PPP3CB, CD5, RPS3, PELO, HDAC1, MCM2, PARK7, NGFR, TXN, CITED1, KLHL24, TPI1, DNAJC11, JADE1, RDM1, CCNB3, BCCIP, RARA, NOP10, SPRR2B, DIO1, CBLN3, DHRS2, FERMT2, SDC1, RBM26, CYFIP1, REV1, MAP4K3, IMMP2L, CIPC, CUBN, RPL19, NXT1, MPO, RAD54L, HECTD1, H1-1, FABP4, PITPNM2, SF3A1, SERTAD1, SIGLEC7, PRRC1, RNF212, ADAR, KIAA1191, MTMR9, GINS2, PPP1R13B, LAMC1, TMEM140, TPK1, ZNF25, IRS2, ACP1, GIT1, ZNF862, ABHD17C, RPS7, DEFB1, PDK1, PARP12, EEF2K, MST1R, ALDH1A2, NCAPH, VPS72, TIPARP, TMEM97, DNAH2, CMTM7
